Paper: PMC12243325
Gene lists read by software from the paper's tables and supplementary files (Rummagene). Names were converted to human gene symbols, whatever the organism studied; row order is not kept.

Column: 12985_2025_Article_2825.nxml-Table_1-Cytokine_Chemokine
Genes (15): CCL2 CCL3 CCL4 CXCL1 IFNG IL10 IL13 IL17A IL2 IL3 IL4 IL5 IL6 IL9 TNF
